Paper: PMC9805103
Source: Rummagene, which extracts columns of genes from supplementary tables. Genes are given as human symbols even where the study used another organism, and not in the table's order.

Column: IEJ-55-1225.nxml--Genes
Caption: NanoVue spectrophotometer (GE Healthcare) to measure the absorbance at 260 nm. A260/A280 ratios of **1**  Primer sequencesGAPDHCD146CD29CD90CD105CD34CD45miR‐22HIF‐1αNLRP3IL‐1βIL‐18
Genes (7): GAPDH, ITGB1, THY1, NLRP3, PTPRC, MCAM, CD34
